Source: Rummagene, which extracts columns of genes from supplementary tables. Genes are given as human symbols even where the study used another organism, and not in the table's order.

Genes (5): C3, C7, CKLF, IFIT1, POLR3F
Column: ic4c04433_si_001.pdf-83-C34

Genes (9): C4A, C6, C7, CD82, MIEN1, POLR3E, POLR3F, POLR3H, TBL1XR1
Column: ic4c04433_si_001.pdf-102-Atom_2

Genes (5): BBS9, C4A, CD82, POLR3E, POLR3G
Column: ic4c04433_si_001.pdf-103-C7

Genes (10): C3, C4A, C5, C6, C7, CKLF, MIEN1, PLAC8, POLR3F, POLR3H
Column: ic4c04433_si_001.pdf-104-Atom_3

Genes (10): C4A, C5, C6, C7, CD82, POLR3E, POLR3F, POLR3G, POLR3H, TBL1XR1
Column: ic4c04433_si_001.pdf-104-Atom_4

Genes (8): C2, C3, C4A, C7, CD82, POLR3E, SUPT20H, TBL1XR1
Column: ic4c04433_si_001.pdf-105-C31

Paper: PMC12015809
